Source: Rummagene, which extracts columns of genes from supplementary tables. Genes are given as human symbols even where the study used another organism, and not in the table's order.

Genes (39): ADAMDEC1 ALOX15B C1QTNF1 CXCL5 ENPP4 EPB41L3 FILIP1L FPR1 FPR2 GPR183 IRAK3 LYSMD2 MERTK MFGE8 MMP19 MT1A MT1E MT1F MT1G MT1H MT1M MT1X MT2A MYC NAMPT NCF1 OLFML2B RILPL2 S100A8 SLAMF1 SLC16A10 SLC1A3 SLC39A8 SPRY1 TFPI THBS1 TNFRSF6B TPST1 ZBTB16
Column: Table_5.XLSX-Dataset-Gene_symbol
Caption: showed that cellular movement and metabolic processes, particularly ROS metabolism is highly represented (Table **S5**)  Functional and pathway analysis of DM-DCs genes from Cluster 6  Click here for additional data file

Genes (9): ALOX15B CXCL5 FPR1 IRAK3 MMP19 NCF1 S100A8 SLC1A3 TFPI
Column: Table_5.XLSX-Canonical_pathways-Molecules

Genes (71): ADTRP APLN AR ATF1 BCL11B BCL2L1 BRD2 CAV1 CBX5 CCL2 CD24 CDH1 CHD4 CLDN7 CSF3 DICER1 E2F1 E2F2 E2F3 E2F5 EHF EIF3M ELF4 ELK1 GJA1 H1-10 HMOX1 HTR7 IL13 IL17F IL1A IL1B INPP5D KDM5B KMT5B MECP2 MTF1 NAMPT NCAM1 NCR2 NMNAT1 NOS2 NRXN1 NUPR1 PAEP PAK1 PRKRA PRMT1 PRMT6 PRR13 RBL1 RBL2 RNASE1 RNASE2 RRM2 SLC39A13 SMAD4 SMARCA4 SP3 SPI1 STAT5A STK17A STK40 TAL1 TARBP2 TGM2 TNF TP63 TREM1 VIPAS39 WT1
Column: Table_5.XLSX-Upstream_regulators-Upstream_Regulator

Genes (371): ABHD5 ACTL6A ADRB2 ADTRP AFF4 AGT AHR AIM2 ALOX5 ANG APBB1 APLN AR ARF6 ATAD2 ATF1 BCAS3 BCL11B BCL2L1 BCOR BRD2 BTK BUD23 C5AR1 CACTIN CALR CAMP CASP1 CAVIN1 CBX3 CBX4 CBX5 CCL5 CCN5 CD14 CD163 CD24 CD40 CD40LG CD44 CD47 CD69 CDC45 CDH1 CDK8 CDK9 CDKN2A CEBPA CEBPB CEBPD CIP2A CLDN7 CNOT7 COL18A1 CSF1 CSF1R CSF2 CTNNB1 CTSB CUL4A CYBA DAPK1 DDB2 DPP4 DR1 DYRK1B E2F2 E2F3 ECSIT EEF1A1 EFNA1 EFNA2 EFNA3 EFNA4 EFNA5 EHF EIF2AK2 EIF3M ENO1 EP300 EPAS1 ERF ERN1 ESR1 ESR2 EZH2 F7 FANCA FANCC FAS FCGR2A FCGR2B FGF7 FGF8 FLT3 FN1 FOXL2 FOXO1 FOXO3 GAPDH GFI1 GJA1 GLIPR1 GTF2I H1-10 HDAC9 HERC5 HGF HIF1A HLX HMOX1 HNF4A HNRNPA1 HNRNPA2B1 HNRNPK HOXC11 HP HRAS HSF2 HSPH1 HTATIP2 HTR7 ICAM1 IFNA10 IFNA14 IFNA16 IFNA17 IFNA2 IFNA21 IFNA4 IFNA5 IFNA6 IFNA7 IFNA8 IFNB1 IFNG IFNL1 IFNLR1 IGF1R IGF2 IGFBP7 IL10 IL11 IL13 IL13RA2 IL17A IL17F IL1A IL1B IL1R1 IL1RN IL2 IL21 IL25 IL27 IL3 IL32 IL4 IL5 IL6 INHBA INPP5D IRAK1 IRAK2 IRF3 IRF4 IRF8 IRF9 IRS2 ISG15 ITGAM ITGAX ITIH1 ITIH2 JAG2 JUN JUP KCNN4 KDM2B KDM5B KL KLF11 KMT5B LAMA3 LILRA2 LILRB4 LIMK1 LY6E MAP2K3 MAP2K4 MAP2K6 MAP2K7 MAP3K11 MAP3K14 MAP3K7 MAP3K8 MAPK1 MAVS MECP2 MED26 MKNK1 MRE11 MS4A1 MSR1 MTF1 MTTP MYD88 MYH9 NCF2 NCOA5 NCR3 NFAT5 NFATC1 NFATC3 NFE2 NFKB1 NLRP1 NLRP3 NOXO1 NPLOC4 NPM1 NPSR1 NR3C1 NR3C2 NR4A1 NRXN1 NTRK1 NUPR1 ONECUT1 PAEP PAF1 PDE4B PELI1 PELP1 PGF PGR PIK3CA PLA2G4A PLAAT4 PLD1 PLSCR1 PNPT1 POLDIP3 POPDC2 PPARG PPP1R1B PPRC1 PRDM5 PRKACA PRKACB PRKCD PRKDC PRKRA PRL PRMT6 PROK2 PRPF4 PRR13 PSMD4 PTGS2 PYCARD RAC1 RACGAP1 RACK1 RAMAC RARB RBCK1 RBL1 RBL2 RBM5 RELA RELB RGS3 RNASE1 RNASE2 ROR2 RPA2 RPL15 RPL21 RPRD1B RPS14 RPS20 RPS6KA3 RRM2 RUNX3 RXRA RXRG S100A8 S100A9 SAA1 SALL4 SARM1 SATB1 SELPLG SETD7 SH3KBP1 SLC39A13 SMAD4 SMARCA4 SMARCB1 SMO SMPD1 SMPD2 SNRK SOCS1 SOCS3 SOD2 SOX11 SP1 SP3 SPHK2 SPI1 SSBP2 STAT1 STAT2 STAT3 STAT5A STAT5B STK17A STK4 STK40 SUV39H1 TAB1 TAC1 TAF5 TARBP2 TAS1R3 TBP TCF4 TCF7 TDG TERT TFAP2B TGFB1 TGM2 THBD THBS1 TLR2 TLR3 TLR4 TLR7 TLR9 TNF TNFRSF10A TNFRSF12A TNFRSF1A TOP2A TP63 TRAF3 TRAF3IP2 TRAF4 TREM1 TRPM2 TSC22D1 TSC22D3 TXNIP UFD1 USP18 USP36 VCP VDR VEGFB VEGFD VIPAS39 WAC WT1 YWHAZ ZMIZ1 ZMIZ2 ZNF366 ZXDC
Column: Table_4.XLSX-Upstream_regulators-Upstream_Regulator
Caption: signaling, and metabolism as main functions modulated by Dex and MPLA (Figure 2A; Table **S4**)  Functional and pathway analysis of DE genes found on DM-DCs  Click here for additional data file

Genes (199): ACOT7 ADAMDEC1 ADORA3 AIF1 ALOX15 ALOX15B AP2A2 ATP1B1 BASP1 BIRC3 BTG1 C17orf58 C1QA C1QB C1QC C1QTNF1 C1orf54 CCL13 CCL15 CCL18 CCL19 CCL22 CCL23 CCL26 CCL3L3 CCL5 CCL8 CCR7 CD14 CD163 CD1B CD1C CD24 CD38 CD52 CD80 CD83 CDR2L CEBPA CEBPD CFB CFH CHST13 CLC CLDN1 COXFA4L3 CRIP1 CRISPLD2 CTSC CXCL10 CXCL5 CXCL8 CXCR4 CYP27B1 DDIT4 DHRS11 DHRS9 ECM1 EGR2 EIF2AK2 ENPP4 EPB41L3 EPSTI1 ESPNL ETS2 EVL F13A1 FABP5 FAH FCER1A FCGR2A FCGR2B FILIP1L FPR1 FSCN1 GBP1 GBP4 GIMAP7 GLDN GNLY GPR183 GPT GSTT1 HLA-DOA HSD11B1 IDO1 IFI27 IFI44 IFI44L IFI6 IFIH1 IFIT1 IFIT2 IFIT3 IFITM1 IFITM2 IFITM3 IL1B IL7R IRAK3 IRF7 IRS2 ISG15 ISG20 KIAA1671 KLF9 LAD1 LAMP3 LGMN LSP1 LY6E LYSMD2 MAFB MARCKSL1 MCOLN2 MERTK MFGE8 MMP12 MMP19 MRC1 MS4A4A MS4A6A MS4A7 MT1A MT1E MT1F MT1G MT1H MT1M MT1X MT2A MTMR11 MX1 MX2 MYC MYO1G NCF1 NDRG2 NEURL3 NIBAN1 NRGN NT5C3A NUP62 OAS1 OASL OLFML2B PALLD PDK4 PHLDA1 PIK3IP1 PLTP PMP22 RAP1GAP RGL1 RGS1 RILPL2 RNASE1 RSAD2 S100A8 S100A9 SAP30 SCIMP SELENOP SEMA4A SH3PXD2B SINHCAF SLAMF1 SLC16A10 SLC1A3 SLC27A3 SLC39A8 SLCO2B1 SOCS2 SOD2 SPP1 SPRY1 STAB1 STAT1 TACSTD2 TBXAS1 TCN2 TFPI THBS1 TMEM91 TNFAIP3 TNFAIP6 TNFRSF6B TNFSF10 TPST1 TREM2 TSC22D3 TTC36 TUBA1A TUBB2B VASH1 WARS1 XAF1 ZBTB16 ZNF366
Column: Table_3.XLSX-DE_genes-GeneID
Caption: and both isoforms of Fc receptor for IgG FCGR2A/CD32 and FCGR2B/CD32B (Table 1; Table **S3**)  Differentially expressed (DE) genes found on DM-DCs  Click here for additional data file

Genes (19): C1QA C1QTNF1 CCL17 CCL22 CD163 FCER1A FOXO3 FPR1 GAPDH IDO1 IL10 JAG1 MERTK MMP12 NCF1 SLC39A8 SOD2 TNFRSF6B TSC22D3
Column: Table_2.XLSX-Primers-Gene_ID
Caption: normalized to untreated DCs. Primer sequences for each target gene are described in Table **S2**  Primer sequences of target genes  Click here for additional data file

Genes (18): ADORA3 C1QA C1QTNF1 CD163 CD1B FCER1A IFITM3 MAFB MMP12 MT1A MT1E MT1F MT1G MT1H MT1M MT1X MT2A S100A9
Column: fimmu-08-01350.nxml--Gene_ID
Caption: 259 DE transcripts in DM-DCs compared to the unstimulated control (DCs). The scavenger receptor CD**1**  Top 20 of most regulated genes by treatment of monocyte-derived dendritic cells with dexamethasone and monophosphoryl lipid ACD163MT1GMT1HMT1EC1QTNF1MT2AMT1MMT1AMAFBMT1XADORA3CD32IFITM3TSC22D3/GILZMT1FS100A9C1QAFCER1AMMP12CD1B

Paper: PMC5660598
